Paper: PMC6754180
Gene lists read by software from the paper's tables and supplementary files (Rummagene). Names were converted to human gene symbols, whatever the organism studied; row order is not kept.

Column: v1.xml-TABLE_1B-Genes_related_to_lipid_metabolism
Genes (10): FADS2, FABP7, AQP5, FAXDC2, AKR1B10, FAR2, FA2H, S100A7, FADS1, GPD1

Column: v1.xml--GENE_SYMBOL
Genes (7): FOS, MYC, TP63, KLF4, JUN, ZNF750, CSF2
